Paper: PMC11682178 (part 2 of 2)
Source: Rummagene, which extracts columns of genes from supplementary tables. Genes are given as human symbols even where the study used another organism, and not in the table's order.

Column: 41598_2024_83111_MOESM3_ESM.xlsx-Table_S7-Supplementary_table_S7_Prognostic_genes_for_sepsis
Genes (1367): MPO CHST7 ABCA13 RAB33A ASGR1 PEPD ZNF561 FRMD4A TNFRSF9 CDCA7L FANCE RACGAP1 DNAJB4 NCAPG PRXL2B FHAD1 ASPRV1 TEX2 SEC62 RRAGB THEM6 TMEM200B ZNF609 TUBG2 TARM1 CDK1 REM1 IL27RA DCUN1D1 SESN3 ASPH ANKH RABL2B ZNF33B MAD1L1 ATAD2 RHAG ZNF573 PCDH1 SOWAHD PLTP TBC1D7 H2AC25 TNFSF14 RNF139 CETP CENPF CD3G IGLL5 LRRC8A SMOX DDX11 ARHGAP17 WDSUB1 HIC1 CDC42EP1 DYNC1H1 DPEP2 GSTM3 KLK3 PARP9 FAM181B ABCB10 CYP51A1 KLF3 BTBD3 LAMC2 HSH2D CTSG ACSL6 BCL11A CPEB4 SPAG5 DTX2 ARHGEF17 MFAP2 SLC25A40 SLC46A3 SHCBP1 RMI2 MTSS1 ZNF275 BRAF NCAPH H2AC20 KCNQ2 SLC35A5 ACAD8 ATM SRMS SLC22A17 H2AC7 SERPINH1 PPP1CB DEPP1 GGH SOX6 UBE2C ARRDC2 DYRK3 DGLUCY CLEC4A ZFY SLC2A5 MBNL2 CNN1 KRT23 GADD45A HTRA3 IBA57 ASTE1 VCF1 LILRA2 C6orf136 PJA1 RPL22L1 KRTAP21-2 RNASEL CAMP TMEM229B CHRNB1 ITM2C ZBTB16 EIF3J NME4 ANKRD55 PLIN2 REXO2 AMN RABL2A GPR155 EOMES PAQR8 BCL2A1 PRKAG2 KLRG1 POLR2K BPGM ADGRG1 AHNAK PRTN3 TK1 SLC4A7 DDIT4 RUNX3 IL20RB BNIP3 ZMAT3 MTMR11 SIPA1L1 CNPPD1 OR2W3 CYYR1 SPACDR DBF4 SKAP1 KNL1 EXOSC10 HLA-DPA1 ANP32E L3MBTL2 FAM43A IGF1R AURKA CENPA KLK2 KRTAP1-1 PSMG1 AHSP RTL1 SLC37A2 NUCB2 SLC1A5 LTBP1 SERPINB10 GPATCH1 HEPACAM2 CDC42BPA MPEG1 KLF1 COCH IFT57 CXCR2 STMN3 NYX ZNF497 ARHGAP26 STK11 UBASH3A ZSCAN2 MCUB CDC6 PROK2 ITGA10 BACE2 GPT MAP1LC3C TRAT1 TTK ACTA2 ATXN1 FITM1 ING2 RAB6B MDFIC SLFN5 EPB42 MOCS1 PLEKHO1 PIGX PLXNB2 STARD13 FKBP8 CPVL PSME4 TNFRSF10B CD247 ASPM CMAS SVIP DHRS12 CREG1 STX11 TPX2 TM7SF2 CARD9 ERO1A AIM2 TAF9 SLC66A2 MPPED1 H2AX GPI SDC4 CEP85L BTN3A2 SLC25A43 FCRL6 MMRN1 ZDHHC2 SYNPO2 DTX4 RNF14 ATG14 DIP2B NELL2 SIDT1 TPM4 TTC39C GIMAP7 FA2H C9orf40 SECTM1 FOXO4 GCNT1 E2F2 ALDH5A1 THBS1 BCL2L1 SBK1 TGFBI CDCA7 COXFA4 TMCC3 STEAP4 GOLM1 VIPR2 PRKAA1 FCGR1A LSR ACOT13 KIRREL3 BIN1 UROS FCER1A TNFRSF10C EYA2 CENPV FZD2 DNAJB9 CCNE2 XK BTAF1 SPEN CEP19 CCNB1 JAG2 LRRN3 RNF31 WNT9A CEP135 LYPLAL1 RUFY2 CD180 ACSM3 MYCL ERG CENPU GCNT2 IQCE PRKCH GSG1L MGA POLR3E ARL14EP RNF125 CAPN12 STAM HEXIM2 RNF182 LMCD1 EBF3 CDC34 PTPRF PER1 FANCI SLC27A2 TOMM5 GJC2 SIAH2 NAV2 GAS6 MGMT TRMT44 ZBTB38 KLRD1 GYPA SLC43A1 SSC5D HEG1 GLUD2 FAM151A ZC3H12A MACIR LILRB4 DONSON LRRC8D UBE2T GPR18 IL13RA1 SELENOP STK39 ARAP3 MATK PANK3 ABCA7 TBC1D4 TCF7 ADPRH NUP133 USF1 LMNA PCGF5 SLX4IP CTSL ACKR5 PELO BAG1 CMTR1 UBE2H C1QTNF8 SH3GLB2 CRX GIT1 ZRSR2 FGFR1OP2 RSL24D1 HPS1 ARSD CNTN2 FBXO5 STYXL1 NF2 CACNA1C USP12 CKB GPR142 PTGDS HLA-DMB LKAAEAR1 RETREG1 DDI2 PLPP6 VRK1 ANKRD9 GMNN HMBS MAN1A1 RBM38 RIOK3 QTRT2 ASPG ATP23 IL9R DAPP1 CCDC6 ANO10 GRAMD1A ENPP4 G0S2 GTPBP8 GCLC SLC7A1 ADGRB1 UTRN ANLN TNFSF12 ABCG1 CASP5 ZNF652 CYP1A2 CA2 NEIL2 MAP4K5 MPZL2 PNP APOL3 REV3L KIF2C PRC1 RBP7 ARG1 ARRDC3 HBS1L ICOSLG DDX47 MUC5B ARL4A PSMB9 MS4A3 WEE1 RASGRP1 CD96 CD6 TPST1 KIF20A ISCA1 LILRB1 MT3 PIANP SEMA4D EVL HLA-DPB1 RGS16 FASTKD2 SLC66A3 CD5 PDE4D CISD2 NRBF2 TLE1 FOXJ1 TMPRSS5 VGLL1 CYBRD1 ZNF200 SERF1A KLRG2 ADA2 TNF OR2T34 DEFA4 SDE2 ATOH8 OR10A4 FBXO32 FRY CYB561 FKBP15 CARD16 CRIP1 FBXO21 NPW NFIA RPS7 ZNF585A FGL2 NEDD4L DHRS4L2 MS4A14 SGK1 TTYH2 PRSS54 PCYOX1L RLF RAP1GAP MED12 RFPL2 FECH GPR37L1 SOAT1 PIP4K2A HLA-DRB1 H2BC26 BTG3 FLI1 TTC9 XPC CDH24 CHST15 GBP5 CCR3 NRXN2 CPQ STIL CCL5 SGO2 SAMHD1 DPP4 CLIC2 PTBP2 RPS27L RRS1 FAM163A TLR10 CEBPE QDPR CD300C RASSF4 ZBP1 ZNF264 NCR1 CFAP298 FIMP1 PBX1 TVP23A MST1R ZNF23 TMEM42 AMFR LYSET TALDO1 CDC20 SLC45A4 PLAAT4 FADS2 SLC24A4 KREMEN1 MSI2 ACP3 ZNF12 DTX3L MME NOX4 TBCEL PHACTR1 PTGES CEP55 ZNF346 RNF39 KLF11 EGR3 SLC4A1 MYBL2 TTC19 COMMD6 SLC16A1 NMT2 ZNF611 MFSD2B TAL1 UTS2R TGM2 RCL1 COL6A3 TFR2 SMG5 CD81 SFRP2 CRACR2B TULP4 LRRN2 MST1 WFDC1 NSMCE2 CSF1R TAS1R3 YPEL4 CYRIA BBS10 PLXDC2 RLIG1 RBIS H1-2 RAB2B PSMA6 POC1B SPRED2 NRIP1 TSPAN3 GLIPR1 AMOTL1 TRIML1 CDADC1 EGR1 MXI1 GATA1 DHCR7 COPS2 TNS1 DHRS3 GIMAP8 ADAP1 PYHIN1 SMTN FZR1 CCDC146 GNMT CD86 ZNF169 LCK LIMD2 FEM1B PDZD8 ACKR1 PALMD MTHFD1L TRPV4 TNFRSF25 SLC22A23 SLC2A1 RBM4B SLC46A2 SH2D6 NKX1-2 DPCD CLIC3 PCSK7 CHIT1 LRR1 RBX1 CDR2 ZWILCH CAMK1D FOXO3 LSM5 ICAM4 E2F1 CCL22 PTPRCAP HAMP TMEM145 IL32 CENPM CX3CR1 ST6GALNAC2 EIF2AK1 ADAP2 ELL2 KCNK4 EVA1C TTC36 MX2 TRANK1 RTL6 CMC2 CREB5 LCE1D OXNAD1 IL33R CD24 FCGR3B TOP2A CYB5A PPID WARS1 IFI27L1 APOL2 B3GNT3 CD74 CARD11 FLCN SRRD TNFAIP3 PIGQ KLRK1 DPPA4 SMTNL2 HSPA6 SAMSN1 PTER PPTC7 SPEG KAT2B NSMAF BTN3A1 AGL ASCL2 TRIB2 CEACAM21 CLEC12B HLA-DQA1 PPM1K ARHGEF19 RGS3 RD3 GATA3 DHX16 GINS1 IFIT2 H3C4 RHBDL1 LPXN LOX PHF21B GBP7 CD244 TTN MROH6 GAL3ST4 CYTH3 LIME1 RETN DEFB119 FGFBP2 TLR8 RMND5A OPA1 PSMD14 CENPT LPIN1 GIMAP5 TF SLC36A4 ARG2 ZNF8 CCDC107 SULF2 CD8A NSUN3 ASPHD2 EDRF1 UROD DOCK10 PIEZO1 TRAK2 RPL7 YES1 CLPB CRTC3 MIDEAS MICALL2 PABPC1L PDCD10 IL34 ARL4C PATL2 SERINC2 HLA-DMA CCDC34 ZSCAN16 KANK2 JUN CKS1B IER3 FYCO1 HBD IER5L MKI67 FAM117B TNRC6C RHCE TMEM138 STMP1 C1orf226 RNF19B TCF3 DOHH ATP8B4 LRCH4 GYPE SVBP CDCA2 ZNF324 CARS2 OMA1 S100Z STIM2 NLRP1 GAB3 TGFB1I1 ANTKMT H2BC21 GZMM IFRD2 PTPRO HACD1 IL1R2 IL2RB C2orf69 USE1 CTSE SUCO RRM2 ST3GAL6 APOC3 TNFAIP2 WIPF3 SLC7A7 TAGAP OLAH FYN ZDHHC22 GNA12 CKS2 NUP88 SEMA6C FBXO2 SMYD4 NNMT GRK3 BCL2L15 SLC7A6 TMEM187 MRI1 PRKCQ HSBP1L1 FAM13A H2BC18 VWA8 TBC1D22B DNAJC6 DNAJC9 CTNNAL1 CXCL8 FBP1 OR2T6 RIGI PTX3 PCMTD1 F5 PPME1 SRGAP3 UBXN6 IRAG1 FBXO34 CRTAM ADGRE3 DNAJA4 PNO1 RHD BCAS1 TROAP TMEM140 FHL2 ELOVL6 ATAD3C RNPEP ATP1B2 FBXL4 OLFML2B RARRES2 PARP14 MAFF BEST1 KCNH2 ST3GAL5 LRRK2 DPYSL2 FFAR1 APOA1 SEC31B TMEM106C MYLIP SLC18B1 PRDX2 GIMAP4 NGFR EAF2 DROSHA TMEM80 IFFO2 KLHL6 ELANE BEX1 PXMP2 MFHAS1 ERCC3 GDPD5 TNNI2 GADD45G PDZK1IP1 COL17A1 GMPR TFPI EIF4EBP1 TSPO2 BOC AKAP19 SUSD3 CD2 ZMAT1 AIRE MRPL44 ADRA2B XPO7 SLC29A2 KRTAP5-2 TNS3 ANKRD37 ZNF428 ICA1 CLEC7A AUTS2 BOLA1 MTNAP1 APLNR AQP1 PFDN4 BMP2K CHAC2 BTN3A3 MAGEF1 S1PR5 RASGRP4 SH2D3A LY86 GABARAPL1 PILRA ZNRF1 PRUNE2 SERPINA3 DLGAP4 PKP3 KCTD9 PCSK9 MRPL22 MED21 EGFL7 GGT5 DAAM2 CDCA5 YLPM1 ZNF584 SHROOM3 TFDP2 IFIT1B MAK C2CD4D YOD1 ANK1 FAM110A CDKN3 NFATC2 LEF1 RTP4 LFNG CLPX TEKTIP1 PTMS TCEANC BCAM CBFA2T3 MYL6B ZDHHC13 HELB NCAPG2 GBP3 SLC27A3 PPOX KEL OIP5 SPON2 ABI3 NUDT7 SH3YL1 ADRA1A NPAS1 SPINK4 YEATS4 CDS2 ARRB1 BAZ2B NAIP KBTBD6 CEP63 UBALD1 ARB2A GLRX5 PANK4 TCTN1 ITGB7 ACSL5 PIM1 OGFOD1 GIMAP1 NIPAL3 VCAN TFRC MSMO1 SMC4 SGCZ CENPW IL4R RFNG TRPM6 BSG RAP2A NUMBL TRAF5 TMEM181 STMN1 CDT1 TRIB3 DGAT2 SYNE1 OSBP2 TUBG1 C8orf82 ANKFY1 SLC51A SAPCD2 RUNDC3A AP1G2 CD300LB HINT1 DPF1 RBFOX2 TMEM268 ACADS FCN3 ABCC8 PEA15 SYNE2 KIAA0319L LSM3 MARCO KCNJ2 KDM6B EPAS1 FEM1A NUDT4 UNC93B1 ABL2 CDK8 YARS2 KCNK13 CCDC71 POLL TRMT13 RAB13 SKA1 KRTAP12-3 RPL34 PDCD4 AZU1 ARHGEF3 MZT2A IGF2BP2 METTL21A OASL SMYD1 LYAR PGC CTR9 FAM107A CRB3 TGIF1 GRIK5 TMEM256 ACBD7 EPB41 TSPAN7 MCM4 PPP4R1 TBX21 CD4 CD3D COL18A1 MVD SIGLEC7 SEC14L3 IL17RE EPHX2 LRRC75A SLC7A5 C1QA DYRK2 ST13 RAB11FIP4 GNLY GFI1 SNX30 BCAT2 VTI1A LTK TAMALIN ECI2 FAM20B INHBA ZNF639 FBLN2 PRODH VSIG4 TPGS2 TMT1A BBOF1 CITED2 GLYATL1 B4GALT3 FEN1 SH2D3C TXK SLC6A8 SPTB STK26 CDC50B HES6 TNFRSF8 GYPB MESP1 GLB1L2 SURF2 ASAP2 SIK1 KIF11 TIAM1 NEU4 HSPA13 FAM117A TNFRSF13C PIGM LRRC4 RCBTB2 STOML2 IRF7 BCAP29 GZMH FSD1 PRDM9 IFI35 RRM1 CEACAM8 FIS1 ERG28 BCL11B CHRNA3 LYSMD2 NRSN1 TMEM245 CMBL DHRS4 NRROS ADRB2 DYNLT5 SMCO4 RHBDD3 P4HA1 UBE2O ABAT SCO2 ST3GAL4 CD1D NAAA GJB6 KCTD6 LPAR2 CTSO LAPTM4B ZWINT CSGALNACT2 FKBP1B SACK1A MADCAM1 HVCN1 CA1 CCR5 SH2B3 USP25 RNF11 ESYT1 TLR7 ADAM11 KLF4 ZNF575 SHBG ARHGEF37 RNF187 RFESD CD160 ZC2HC1A HMMR XYLT1 GFOD2 TPM1 OAS1 GLOD4 CLSTN1 SPTA1 HAL KCNJ15 CCNB2 XAF1 SEMA3B PLEKHA1 IL23A GPR6 PPP1R15A KRTAP10-8 GID4 LYL1 DUT MAML2 STAB1 ANKRD52 COX6C NFS1 CLEC10A DCK EMID1 CAV1 CCR2 NDUFA13 SCAMP3 C1orf116 ZSCAN29 NFXL1 ENY2 CYSLTR1 SLAMF1 HIGD1A PCED1B NUSAP1 KIF13A NFATC3 HHAT SC5D NPPA ZNF683 NMNAT3 PRKD2 SAXO5 DOK2 C3orf62 CCDC88B MYB RFTN1 PON1 RERE TRIM56 FHDC1 EBPL ATF5 SLC44A4 CCNA2 PHGDH MOB1B SAMD3 NOA1 SMG8 OPRD1 AKT1S1 PPP2R5B YIPF2 TRO GIMAP6 KLF9 SLC6A19 SLC50A1 FASN MOSPD1 TRIT1 PIWIL4 PCLAF CDKN2C MAD2L1 AURKB ADM2 HK1 ANKK1 IL1B SLC6A5 CSGALNACT1 DMTN INCA1 LDLR EGLN1 MRPL13 SCIMP POLR1D RNASE3 NEK2 ENTPD8 CEACAM6 P2RY8 FGD6 CD2AP PUDP ABHD3 EDNRB SLC14A1 NDC80 PA2G4 DLGAP5 ZDHHC18 REPS1 TGFA CD3E ARHGEF12 TYMS GRB10 TRABD2A TSPAN2 ABCA1 HJURP DEPDC1 SLC2A9 TCP11L2 SIRPB2 ZHX2 TAP2 ADRB3 CCNF ISLR CFD QPCTL TENT5C DCAF12 TLR5 COX7B KIFC1 OPTN SUN1 LDHD CALHM2 TMCC2 HBQ1 SYNPO NUTM2F NOVA2 CPOX GINS2 AEBP1 GALNT10 CA3 RIDA MAOA TNNT1 KISS1R NCOA6 GASK1B CPA4 NUDT17 SERPINI1 LNX2 FLT3LG ERMAP ITLN1 HBEGF MINPP1 GIMAP2 RANBP10 TMEM45A EVX1 SLC6A9 CST3 LRRC4B FCN2 HMGB3 NLRC3 DDIAS BOD1L1 TLCD4 JAZF1 ULK2 TASL HSF4

Column: 41598_2024_83111_MOESM3_ESM.xlsx-Table_S9-Supplementary_table_S9_Key_aging-related_DEGs_identified_by_LASSO-binomial_regression
Genes (8): ADM CDKN1C SEC63 GCLM ARG1 CTNNA1 TSPO RETN
